Paper: PMC5864717
Gene lists read by software from the paper's tables and supplementary files (Rummagene). Names were converted to human gene symbols, whatever the organism studied; row order is not kept.

Column: 41598_2018_22884_MOESM2_ESM.xls-host-pathogen_interactions-Unnamed_1
Caption: between two sets of proteins 564 from human and 1725 from Mtb (Supplementary data **S2**)  Supplementary data 2
Genes (905): A1CF, ABCC3, ABHD3, ACADM, ACAP1, ACKR3, ACLY, ACSS2, ACTA1, ACTB, ACTG1, ADAR, ADCY4, ADD1, ADGRE1, ADH1B, ADNP, ADPGK, AEBP1, AFG1L, AKNA, ALDH2, ALDOA, ALDOB, ALG13, ALG3, AMPD3, ANXA1, ANXA11, ANXA2, ANXA5, ANXA6, ANXA7, AP1B1, AP1G1, AP1G2, AP2A2, APBA1, APOL3, ARF1, ARFGEF2, ARIH2, ARPC3, ARRB1, ARRB2, ASB3, ASCC2, ASXL2, ATF2, ATF6B, ATG2A, ATM, ATN1, ATRN, AXIN1, AZI2, BAG1, BAG6, BAP1, BCAP31, BCOR, BFAR, BICD2, BIN2, BIRC2, BLOC1S6, BLVRB, BMS1, BNIP2, BRD7, BRK1, BRWD3, BST2, BTBD2, C1QB, C1S, C2, CALD1, CALR, CAP1, CAPS2, CAPZB, CARD8, CAV1, CAVIN2, CBLC, CBX5, CCDC9, CCL4, CCL5, CCN1, CCN2, CCNC, CCNL1, CCP110, CCR1, CD22, CD34, CD36, CD4, CD44, CD55, CD5L, CD6, CDC16, CDC42, CDC42EP3, CDC5L, CDK2, CELF2, CEP162, CEP44, CEP57, CEP85, CEP89, CFLAR, CHD4, CHD8, CHRD, CHUK, CIAO2B, CIRBP, CISD1, CIZ1, CKAP5, CLCN3, CLIC1, CLINT1, CLN5, CMC1, CNN3, CNOT1, CNOT3, CNPY3, CNTRL, COG2, COG3, COG5, COG8, COL4A5, COP1, COPB2, COPS6, CPAP, CPEB4, CPNE8, CPSF6, CPT1A, CPVL, CR1, CREG1, CSDE1, CSF1, CSF1R, CSN2, CSNK2B, CTDP1, CTSA, CUL1, CUX1, CWC15, CWC22, CXCR5, CYLD, CYTIP, DAAM1, DAG1, DCTN3, DCTN5, DDAH1, DDOST, DDX17, DDX28, DDX3Y, DDX41, DDX46, DDX47, DDX5, DDX6, DDX60, DEK, DELE1, DENND2B, DFFA, DGKA, DHX15, DHX32, DHX38, DIS3, DMTF1, DNMT1, DPEP2, DPM1, DPP7, DPY30, DPYD, DTNB, DUT, DVL2, DVL3, DXO, DYNC2H1, DYSF, E2F4, ECE1, ECH1, ECI2, EDEM1, EDF1, EDRF1, EEF1A1, EEF1B2, EEF1D, EEF1G, EEF2, EFEMP1, EGFL7, EGFR, EHD4, EIF1, EIF2A, EIF3A, EIF3D, EIF3G, EIF3M, ELAVL1, ELF1, ELF2, ELL, ELMO1, ELOB, EMC2, EP300, EPAS1, EPHB6, EPS8, ERAP2, ERO1B, ERP44, ESR1, ESRRA, ETHE1, ETNK1, ETS2, EVI5, EWSR1, EXOC1, EXT1, FAAH, FAM9C, FARP2, FBN1, FBXL5, FBXL7, FBXO7, FCHO1, FCHO2, FCMR, FCRLA, FDPS, FEM1B, FERMT3, FES, FEZ2, FGF1, FHL2, FKBP5, FKBP8, FLI1, FLNA, FNBP1, FOS, FOSB, FOXK1, FOXP1, FRYL, FRZB, FUBP1, FYB1, FYN, FYRD1, G3BP2, GAS6, GAS7, GATA2, GATD3, GBF1, GBP3, GCC1, GDE1, GDPD2, GDPD5, GIGYF1, GINS3, GIPC1, GIPC2, GIT1, GIT2, GLDC, GMPR2, GNA12, GNB1, GOPC, GPS2, GPX3, GRN, GSDMD, GSTM1, GSTP1, GTF2I, H1-10, HADHA, HAT1, HAUS3, HAX1, HCAR3, HCFC1, HCLS1, HCST, HDAC4, HEBP1, HELLS, HELQ, HELZ, HES1, HFE, HGS, HGSNAT, HINT1, HIPK3, HLA-DPB1, HLA-DRB5, HLA-F, HLF, HMCN1, HMGB1, HMGN2, HMGN4, HMOX1, HNF1B, HNRNPL, HNRNPR, HNRNPU, HSDL1, HSF1, HSPA8, HTRA2, HTRA3, HYAL2, IBTK, ICAM2, IER2, IFI27, IFI44, IFIT3, IFT57, IFT80, IGBP1, IGFBP3, IGFBP4, IGSF6, IKZF1, IKZF3, IL2RG, IL3RA, ILF3, ILK, INF2, ING5, INSR, IPO13, IPO8, IRAG2, IREB2, IRF4, IRF9, ISOC1, ITCH, ITFG2, ITM2B, ITPR1, ITPR3, ITPRID2, ITSN2, JADE1, JAG1, JAG2, JAK1, JMJD4, JTB, JUN, KANK3, KCNRG, KHSRP, KIF1B, KLF15, KLRB1, KMT2C, KMT2E, KPNB1, KRCC1, KRI1, KRIT1, KSR1, LAG3, LAMA5, LAMP1, LARP1, LARP7, LCK, LCP2, LDB1, LDHA, LDOC1, LEMD3, LENG8, LIMD2, LMNB1, LMNB2, LMO4, LPIN2, LPXN, LRBA, LRCH1, LRCH4, LRIF1, LRP4, LTB, LTBP4, LY9, MACF1, MADD, MAF, MAGI1, MAGT1, MAP4, MARK3, MATR3, MBD5, MBNL1, MBNL2, MCM9, MDFIC, MDM2, MDM4, MDN1, MED12, MED14, MED21, MED23, MED24, MED4, MEIS2, MEOX1, MFN1, MGA, MGLL, MIA3, MIB2, MID2, MLF2, MLH1, MLLT6, MMP2, MMP9, MNDA, MOAP1, MPDZ, MPHOSPH9, MRC1, MS4A7, MSH2, MSH6, MSL2, MTBP, MTMR3, MVP, MX1, MYCT1, MYH9, MYL6, MYLK, MYO1G, MYO9B, MYOZ2, NAA25, NAA38, NACA, NAGA, NAGK, NAMPT, NBAS, NCF2, NCF4, NCK1, NCOA1, NCOA2, NCOA3, NCOR1, NCOR2, NECTIN3, NEDD9, NELFE, NEURL1, NEXN, NFKB1, NFKBIA, NFYC, NGRN, NHSL2, NID1, NINJ1, NIPBL, NKTR, NLRP1, NMI, NOC2L, NOL8, NOS3, NPAT, NPDC1, NPHS1, NPM1, NQO2, NR1H3, NR1I3, NR2C1, NR3C1, NRBP1, NRCAM, NRDC, NRG1, NSD1, NUDT21, NUP62, OBSCN, ODF2L, OGT, OLFM4, ORC3, OS9, OTUD1, OTUD5, P2RX5, PA2G4, PABPC1, PABPN1, PAFAH1B1, PAIP1, PALLD, PALMD, PARD3B, PARP1, PARP4, PATJ, PATL1, PAX5, PBX2, PCBP1, PCBP3, PCCA, PCF11, PCGF5, PCM1, PDCD4, PDCD6, PDE2A, PDE8A, PDIA3, PDIA5, PEAK1, PEPD, PER3, PEX14, PEX5, PFDN2, PFDN5, PGAM1, PGK1, PGS1, PHC3, PHF1, PHF12, PHKG2, PI4KA, PIAS3, PIBF1, PIGH, PIK3R2, PILRB, PIMREG, PINK1, PLCG2, PLD1, PLIN2, PLIN3, PLRG1, PLS1, PLS3, PLVAP, POGZ, POLR2A, POLR2C, PPBP, PPIB, PPM1A, PPM1G, PPP1CB, PPP1R12B, PPP1R13B, PPP5C, PPWD1, PRDM4, PRDX3, PRDX4, PREX1, PROS1, PRPF18, PRR12, PRR22, PRR3, PSD3, PSMD1, PSMD2, PSMD3, PSMD4, PSME1, PSME2, PTAR1, PTBP1, PTBP3, PTGES2, PTGR1, PTK7, PTPRC, PTPRH, PTPRM, PUF60, PUM2, PYM1, RAB10, RAB37, RAB5A, RAB5C, RAC2, RAD50, RAI14, RAP1B, RASA1, RASIP1, RBBP6, RBL2, RBM27, RBM38, RBM39, RBM4, RBM45, RBM47, RBP2, RBPMS, RERG, REXO4, RFK, RFTN1, RFWD3, RFX5, RGPD1, RGS3, RHOA, RIDA, RIN3, RNASE8, RNF4, RPN1, RRAGB, RREB1, RSF1, RTEL1, RTF1, RTN2, RUNX3, SAE1, SAMM50, SARNP, SART3, SAV1, SBDS, SCLT1, SCN2A, SCP2, SCYL1, SDK2, SEC13, SELENOH, SELENOP, SENP6, SETD2, SF3B1, SF3B2, SFPQ, SFRP4, SGK3, SGTA, SIDT1, SIKE1, SIVA1, SIX5, SLC26A3, SLC30A9, SLFN5, SLIRP, SLIT2, SLK, SLMAP, SLTM, SLU7, SMARCB1, SMC3, SMC4, SMG1, SMG7, SMOC1, SNAI3, SNRK, SNX2, SNX25, SNX6, SON, SOS2, SPAG5, SPECC1, SPEN, SPHK2, SPIB, SPICE1, SRCAP, SRGAP2, SRP19, SRP68, SRRM2, SRRT, SRSF3, SRSF5, ST6GAL1, STAB1, STAG1, STAG2, STAM2, STAT1, STAT2, STAT3, STAT6, STAU1, STK11, STMN1, STT3A, STUB1, STX8, SULF2, SULT1A1, SUMO2, SUN2, SUSD1, SVEP1, SYCP2, SYNE1, SYPL1, SYTL1, SYVN1, TACC1, TADA3, TAF1, TAF15, TAF9, TAMALIN, TAPBP, TBX2, TCHP, TEF, TEK, TENT2, TENT4B, TERT, TES, TET3, TEX2, TFG, TFPT, TGFB1, THADA, THAP8, TIA1, TINF2, TJAP1, TLE3, TLE4, TLE5, TLK1, TLR4, TLX1, TMCC1, TMCO1, TMED2, TMF1, TMTC2, TMX1, TMX3, TNIP1, TNXB, TOMM20, TOX4, TP53, TP53BP2, TPP1, TPT1, TRAF3IP3, TRAF5, TRAM1, TRAP1, TRIM7, TRIOBP, TRIP10, TRIP4, TRIP6, TRMU, TRPC1, TRPS1, TSC1, TSLIG1, TSNAX, TTC3, TTLL3, TTYH3, TWF2, TXNIP, TXNL1, TYRP1, UBXN4, UCP2, UFL1, ULK1, USF1, USF2, USO1, USP9X, USPL1, UTP20, UTP6, UXT, VAPA, VAPB, VEGFA, VEGFB, VHL, VPS11, VPS18, VPS25, VPS29, VPS39, VPS53, VWCE, VWF, WDFY4, WDR13, WDR33, WDR41, WDR43, WDR45, WDR45B, WDR59, WDR6, WDR72, WDR88, WHRN, WIPF1, WIPI2, WNK1, WWC2, WWP1, WWTR1, XPC, XPO5, XRCC3, XRCC5, XRN1, XRN2, YAF2, YIF1A, YIPF2, ZAP70, ZBED5, ZBTB1, ZEB2, ZFHX3, ZHX1, ZHX2, ZMIZ1, ZMYM2, ZMYM4, ZNF24, ZNF26, ZNRF2, ZW10, ZYX, ZZZ3
